Paper: PMC5628496
Gene lists read by software from the paper's tables and supplementary files (Rummagene). Names were converted to human gene symbols, whatever the organism studied; row order is not kept.

Column: 12859_2017_Article_1845.nxml--Target_name
Caption: novel interactions. The predicted lists are similar to those of the NRLMF method. Table **4**  Top 5 predicted interactions which are not present in the datasetsRARBRARCNR0B1ESR2RARADRD3DRD2ADRB2SCN5AKCNJ11CACNA1SCACNA1ICYP2E1PTGS2CYP2C9PDE11APDE7A
Genes (17): PTGS2, RARG, RARA, DRD3, DRD2, PDE11A, NR0B1, SCN5A, RARB, ESR2, PDE7A, CYP2C9, ADRB2, CACNA1I, CACNA1S, CYP2E1, KCNJ11
